Source: Rummagene, which extracts columns of genes from supplementary tables. Genes are given as human symbols even where the study used another organism, and not in the table's order.

Genes (7): GAPDH, IL4, IL6, MMP2, SERPINE1, TNC, VEGFA
Column: 41536_2025_Article_427.nxml-Table_1-Gene_pig

Paper: PMC12398485
